Paper: PMC7789800 (part 3 of 4)
Gene lists read by software from the paper's tables and supplementary files (Rummagene). Names were converted to human gene symbols, whatever the organism studied; row order is not kept.

Column: 12864_2020_7182_MOESM2_ESM.xlsx-indel_dup_mother-Overlap_PG
Genes (5): UGT2B17 FBXO33 SMAD3 RHOA NLRP3

Column: 12864_2020_7182_MOESM2_ESM.xlsx-indel_dup_father-OverlapGenes
Genes (204): FAM120B EIPR1 KCNIP1 GPHN ASB5 SP140L CYP4F11 HRNR ABCA7 PTPRN2 PPP1R2 PDGFD COMMD10 TCERG1L UCK2 TRDN PPP2R2D ADAP1 LRRC4B SPECC1 DLGAP2 KLHL27 ZAN TRAPPC9 DAZ3 FAM153A CABIN1 COL23A1 PLEK2 SNRPN NUTM1 FOXK2 ATP2B4 MINPP1 PHF2 SBNO2 KLRC3 DOCK5 LMNTD1 PRKAR1B SRP54 TPO GLOD4 TECTA SHOX DAZ1 CTDP1 PNPLA7 NRXN3 AK9 TSPY2 ESYT2 SAR1B SDK1 DIP2C RBFOX1 SGSM3 VIPR2 C10orf67 NKD2 SLC39A11 HACE1 HPCAL1 NCAPG2 CNN2 ALG1L2 WWOX SLC6A3 KIR3DL2 SMN1 AFAP1 UVSSA TUSC3 PPP1R12A CLNK EMID1 GLCCI1 CCDC144A CAMK1D FBXL17 CACNA1B SERPINB6 KRT77 EXD3 KANSL1 ARHGEF10 PCDHB7 ZC3H11A PDGFA SMOC2 NELL1 DAZ4 UTRN RAB40B OPRK1 B4GALT1 OR4K5 MAEA DCLK2 KIF2A GGTA1 LMLN DTX2 CLTCL1 SLC44A5 PCDH11Y VAV2 CNTNAP4 CFHR3 SLC25A24 DHRSX FBXW4 KREMEN1 NXN ING5 SNTG2 NOL4L NBPF1 NSRP1 PANK4 TSHR CSMD3 FMN2 ZNF100 FXYD5 GLIS1 EML5 MLC1 CDC16 CSMD1 C20orf203 ANKRD30A HEATR4 RHEX DOCK8 KLHL24 ERC2 TMEM192 DAZ2 SACK1B THSD4 VANGL1 LARGE1 BAGE ERC1 COPS7B TPPP BTNL9 NINL PRORP TBCK ATP9B SVIL SCPEP1 MBD3L3 GBP3 TAF4 ZNF676 PLEKHG4B ACSL3 ZFP14 MYO5A RNH1 PCGF6 CEP72 MLPH GMEB2 TEX29 DLG1 SLC17A5 ADAM22 TRPM4 EHMT1 CD109 SH2D4B TDRD5 BAAT SMG1 CLPTM1L CCSER1 PARD3B USP4 AFF3 SNRPF FAM227A VWA8 OR2A1 CCDC6 GFPT2 MAGI3 STON2 AMDHD1 TBCE PDXK ITPRID1 BRSK2 TERT TMEM132D SEL1L2 COL6A6 SCN5A PCGF3 SVOPL DEAF1

Column: 12864_2020_7182_MOESM2_ESM.xlsx-indel_dup_father-NearestNonOverlapGene
Genes (372): ZGPAT SHMT1 SPATA4 PASD1 UVSSA CKAP2 PTPRR PIK3R4 ALKAL2 TGFA PCDHB8 RNF216 UNCX ADCY2 VPREB1 GPR132 SNURF SMN2 TIMM22 DEFB130A ASB3 N4BP1 SEC22B MOV10L1 TMEM132B CLEC3A UTY COL5A1 BTBD6 SLC12A7 MICB NANP MUC20 LMNTD1 SOD2 HELZ2 MRM3 WDR45B TEX29 SPACA7 MTX2 CCT8L2 SNTG2 ZWINT DACH1 LHX8 NDUFA3 SCCPDH SLC3A1 ATP6V1E1 PRY OLFM3 HLA-C RPS15A TPPP LOC102724197 FNDC3A ASPDH PLEKHG4B UPF3A DIO2 KIF2A OR11H1 LCE3A OR4F6 CCDC127 CNOT2 CIRBP CSMD3 TRAPPC11 MADCAM1 SGCG TP53TG3B HES5 ATP9B HELT SPATA33 OPRK1 ZNF229 NFATC1 RIMBP2 PARP8 ZDHHC11 RGS19 TBCEL CBY1 HRAS IFITM1 SLC9A3 NOP10 TSPY1 ADAMTS17 FBXW4 CNTN6 ARHGEF5 NAALADL2 DIMT1 CEP170B CABIN1 LRRC14B SERF1A DSCAM PXDN SFSWAP USP9Y NPNT ABTB3 ZMAT3 FEM1C ADAMTSL5 HRC KCNK12 SPECC1 NRP2 NBPF4 CDC73 UPK3B GRIK2 OR2A1 CEP72 MOB2 DAZ1 ECT2L SLC6A4 CACNA1B GARIN2 ODF1 TAF5 PLPP2 OR6K6 DEFB109B CCDC69 MRTFA OR5H15 KRT1 FAM114A2 XKR9 NALF1 EIPR1 PIGG KCNE4 TGIF2LY SETBP1 TPO ITPRID1 RMP64 ADGRB3 ZNF506 PLG ZC3H14 MAEA TRIM60 RRAGC OR10H4 LRRC37A3 ZNF518B SCN5A CLDN1 TRPA1 COLEC10 SPATA31E1 PANX1 DOCK5 GALNT18 FUT6 TECRL NEGR1 SLC6A5 WDR7 LPCAT1 PHYKPL HLA-E TBC1D3 SPATA31C2 CDT1 HTR1B NRARP B3GALNT2 MAPK9 DAZ3 DLX2 VSTM2B FRG1 TRIM24 ZNF557 FAM163A ARL6IP1 PPP1R17 CFH SLC1A5 RANBP17 WIPF3 SLC6A18 STXBP6 PRLH HCN1 SPOCK3 ZBED1 TMEM69 PSMD7 DTYMK LRBA MAPT BARD1 TMEM259 ZNF257 LUZP2 TENM3 UBE2N TAF1B LCORL DAG1 STK32C PLOD2 C3orf62 RNF187 LRRC37A MAP2 SAPCD2 CTNND2 KLRC4 HMHB1 RGCC FAM177A1 AFTPH FOXD4L3 LSM14B RPTN WTAP FAM120A MMP12 FIG4 OTULINL CSTB PGAP2 NSMF SARDH YEATS2 TSPAN14 CEP128 NCAPG2 KYAT3 CTSE SNRPE KANK1 HIVEP3 CATSPERD ACSL3 CLK4 OR4K1 TCERG1L RSPO2 KCNIP1 ATP5ME ZNF582 CHRM3 ZNF354A PRDM2 PEAK1 OR13A1 PAWR GALC USP47 PWWP2B BDH1 SCARF2 EDARADD DAZ4 ESYT2 KRAS GET4 SHOX ALG10B OR4C16 IL17REL TMEM18 SEC24A DAZ2 LARP4B FRG2B OR10H5 NPIPB7 RHBDD3 MRPS9 DNAAF5 ADGRL3 ZNF92 ANO6 AKAP10 EIF2S1 MUC2 DMRTB1 SLC4A5 AMELY STK11 DMRT1 INA FXYD7 SRMS ELANE SLC13A2 DACT2 MTRR SLC25A48 C16orf95 PTPRN2 SP140 MGAT5 STARD3NL CD109 STAMBP DRD4 TRIML1 CASQ2 SLC25A1 MRPL50 PPP2R3C HS3ST3A1 BNIP3 CNN2 LRGUK GRM7 PDCD1 P2RY1 DDI1 TUBB2A GABRP ARHGEF7 BPY2 PHTF1 DGCR8 GRIN3A GADD45G EFNA5 FAM153A MIER2 AKAP1 OR4M2 ARL14EPL DBF4 CDH9 DGCR6 C22orf31 ACOT2 DIP2C ARPP19 SLC2A11 NBR1 FCAR DPCD EPO GOLGA8B VCY KCNG2 CDK20 OR4A5 RXRA CLEC4D SH3YL1 ZFP37 OTUD1 SULF2 GALNT10 ODC1 ZDHHC20 FOXD4L5 IPO8 CCDC38 ARHGAP12 BTNL3 AMIGO2 TLE4

Column: 12864_2020_7182_MOESM2_ESM.xlsx-all_PG_OV-OverlapGenes
Genes (47): FREM1 ADAMTS3 IMPACT DOCK5 CCDC88C MAP9 PTK2B CCN4 MAPK3 PLEKHA7 CSTPP1 PAH CTNNB1 IRS2 SYNE1 RBM6 UCK2 FCMR SMAD3 THSD4 DYM ADAM22 NLRP3 LCT RFC5 CCDC77 B9D2 TRIM4 SATB2 ASIC2 FBXO33 CABIN1 RHOA CACNA2D1 LRRC4C KDM6B UGT2B17 KSR2 GSTT1 ARHGEF3 GSTM1 CNR2 FLI1 LRP5 LEPR ITGA1 C1orf105

Column: 12864_2020_7182_MOESM2_ESM.xlsx-all_PG_OV-NearestNonOverlapGene
Genes (70): WSB2 NPFFR2 OR2AE1 CHRNA2 SOD2 CER1 KCNJ1 GDPD3 IMPACT DNAH2 NPY2R FLT3 LOC391322 RFC5 KCNJ5 MCM6 RBM23 POMC MIA2 MBL2 PPP6R3 SLC22A11 ESR1 TMEM106C RTP3 IFTAP SP7 SIVA1 TMPRSS11E KDM5A COLEC10 EXOSC5 OSBPL1A MMP12 PTHLH CABIN1 SLC25A44 GOLGA7 POLR1F GPR68 GSTM5 HGF MICB AAGAB BCKDK HSPA5 TMEM191B DNM3 PTH DBF4 FBXO33 WTAP NDRG1 MON1A TCTA LEPROT ADIPOQ BMP4 FUCA1 OR2B11 STARD3NL TASOR SQOR SRI EPDR1 COL4A1 NR2E3 PIGR CD300LF ARFGAP2

Column: 12864_2020_7182_MOESM2_ESM.xlsx-all_PG_OV-Overlap_PG; 12864_2020_7182_MOESM2_ESM.xlsx-all-Overlap_PG
Genes (32): UGT2B17 CCN4 NHERF1 LRP5 MCM6 ARHGEF3 SQOR PTK2B OSBPL1A GSTM1 SLC22A11 LRRC4C SATB2 MAPK3 CNR2 ESR1 CTNNB1 LEPR IRS2 SOD2 FBXO33 SMAD3 VDR BGLAP ADIPOQ MAP9 GSTT1 DOCK5 THSD4 NLRP3 SFRP4 RHOA

Column: 12864_2020_7182_MOESM2_ESM.xlsx-all-OverlapGenes
Genes (1515): GNG4 TAF4 PSMF1 ZNF100 CSF1R CPNE8 SLC9C1 PCDHB7 CHRNB3 ADGRV1 CDC42SE2 MARCHF2 FKRP NEK1 ARID1B DRC11 GIP PBX3 MISO1 EP300 THSD4 DACH2 PANK1 B4GALNT2 PTPRD FHIP1A EDEM2 GLCCI1 HHAT NRXN1 UNC80 GSTT1 SPINK14 ZFPM2 GRHL3 TNR TMTC2 ADAMTS14 CLEC19A SAMM50 ACVR1C SHANK2 RPIA SUMO3 PDE11A COPG2 CNBD1 STIM2 INO80 NUP93 KLHL24 NDUFV3 ANKRD30A ARHGEF26 DGKH CELF2 ADAMTS6 PLAUR F7 SLC9A1 C20orf96 TRIM54 FAM149A RTN1 SPATA3 MKRN2 CYLC1 SORBS2 PTTG1IP FAIM2 PPP1R1C UBE2D2 PKHD1 CSRNP1 TTYH1 MCPH1 MCC BRDT NOTCH2 DLGAP4 FBXL17 NKAIN2 NOS3 PGBD5 RFC1 OR14I1 CCR4 ADAM10 PLCB1 AVL9 TECTA DCAF1 GLOD4 SLC2A8 UNKL CFHR3 RAD54L2 PCNX1 GARIN1A PIAS4 JMJD1C CRTC1 ZNF407 GABRA2 DDX51 PLXNA4 RTN4IP1 C1R PAH HIVEP1 EIF2B3 NKAIN3 LUZP2 NOVA1 DYSF STON2 DAG1 CIP2A EHMT1 DCDC1 ZNF730 DEPDC1B OGDHL PCM1 TPCN1 DMPK NEDD4L CPED1 C20orf203 SORCS1 PKIB SMG1 SYPL1 SCAPER FAM107B DAZ3 SLC37A3 RNF139 USH2A LRRIQ1 PRKAG2 KIF26B ARMH3 SNTB2 TMEM170A CHRM3 KDM6B CPNE4 POLA2 MYO3B STX2 PEPD SLC9A3 WFDC8 PLEKHG4B EML5 WIPF2 LHPP DPP6 ZNF415 ADAMDEC1 BHLHE40 CALB2 LPA PPP1R12B SPECC1L ZNF394 CEP126 KIAA0232 ITPR2 BRI3BP MON2 SNRPF LRRC7 DAZ2 AGAP1 DYNLRB1 TOX TRIM4 RWDD2B MRGPRX1 COMMD7 PTPRM LARS1 SLC35F1 SIPA1L3 RPTOR SENP6 ITGA11 GRTP1 ZC3H11A PCMT1 CLCN5 LIMK2 NIPAL3 MAN2B2 FOXP2 KCTD8 NME7 SP140L BORCS5 OXR1 ZRANB1 ZAN ST3GAL3 TPH2 ANO2 LY75-CD302 CDC27 CDH13 TSPY2 TSBP1 GPR149 KANSL1 PANK4 RAB1A COL28A1 RAP1GAP2 CKM TAX1BP1 PPP4R4 ZNF737 DMBT1 CRYAA ATP11A ZNF676 RERGL RIN3 CNTN6 CPN2 ZNF490 BANK1 MYO9A RNF17 KIF5B ERC1 GABRR1 PARD3B TDRD5 PTPRK SYNE1 PROZ ADGRA3 ADCY1 TMLHE TSLIG1 NMT2 KIRREL3 RANBP3L ITPR3 NKD2 FAM153A MICAL3 HAUS2 EXOC2 VIPR2 MID1 SLC14A2 MAD1L1 MTCH2 CNTN5 SLC9B1 MGMT MSI2 RYR3 CRLF3 LGI1 PATJ AFF3 KDM2B SLC20A2 LGR6 QTGAL UGT2B17 ANKRD30B HPSE VPS53 PRDM16 PJA2 TRPM4 CHRNA4 TTC28 FAM227A GABRB3 COL6A6 DMXL1 CLASP2 ZNF57 SSH2 DENND1B CCDC40 CANT1 HYDIN TUSC3 PCBP3 CD2AP NBPF1 IQGAP3 EFCAB5 ARL13A NCAN DEFB107A SYT2 A4GNT A2ML1 TSNARE1 SPEF2 DCC SRGAP2B EPHA8 RNF213 AP3B1 SYDE2 PRDM5 NAALAD2 KDM2A GFRA2 SLC12A8 PATL1 DHX57 TUBGCP5 CPVL MEOX2 TEAD1 CAB39L TOP3A COL21A1 PCGF5 DCAF6 CAMTA1 SACK1B MUC4 GPR35 SNX29 MYLK4 HTRA3 MCCC1 UBE2QL1 RAD23B ARSB PKD1L3 GJD4 MBD3L3 BBS9 TRAPPC9 AKR1C8 DCLK1 CCDC66 GPA33 EIF3B PXDNL ZNF236 ARHGAP18 GNGT1 ABCC6 SAR1B IKBKB OLA1 LHFPL3 TET3 CEACAM21 KLHL3 ATP2B2 RNF38 MSRA SH2D4B FARSB STK39 ADAM12 SPAG16 DCDC2 SHISA5 PTPRR TMEM41B MAP9 PTPN4 MEF2B VPS50 BCAS1 EPHA5 ANP32B PARVB ZNG1F DYM SLC5A11 TMEFF2 DYNC2I1 CCDC57 LRBA CRPPA CMIP CSTPP1 LDLRAD3 SPI1 ANKS1B KCNIP4 ANKRD55 AARS2 BRSK2 ROBO1 SUPT3H BCL2L1 IRAG2 ZHX3 ABCA13 NIBAN1 ELMO1 RRBP1 PCGF3 TMEM163 EIF4EBP2 TMEM132C VWA2 LCT RGPD6 XYLB CASP8 CAMK1D GSG1L FAM167A LIG3 MLPH ZNF605 SCUBE1 SLC25A26 DNAH6 FBXW4 CTHRC1 TTC6 TMEM117 GALM CTDP1 SULF2 SPANXB1 OR9Q1 U2SURP SMYD3 KIF26A ULK4 MYO1B DAAM2 ZNF665 ZNF16 KIR3DL2 GPD1L KIF3B NUF2 KREMEN1 STK24 AP4E1 RSRC1 CLIC4 CLNK ZNF253 SLC1A2 ATP10B RHOA KCNIP1 EDA PLPP4 GCSH CNNM2 ALG1L2 CCN4 MTTP TNS1 GRAMD1B MINK1 SVOP OSBPL10 BRD3OS C2orf80 OLFM1 OPHN1 BICD1 SERPINB6 GLIS1 UBE2G1 RBM26 B9D2 ERC2 ARHGAP42 SCN5A USO1 LEPR MAST4 ADGRD1 CAPN11 WASHC1 LRP5 PNPLA7 TULP4 ACTN2 ZNF778 PRKN FAM120B SLC6A15 FXYD5 GRID2 NOL4 NLRP3 NEFM SAMD12 GASK1A MGA MFSD8 POTEC ZC3H3 TRIOBP GPKOW EGFR SCTR CSMD1 LRP8 TM9SF4 OR6C3 MIMS1 ALDH5A1 FHOD3 ADAMTS9 OPRK1 CIROZ NYX FOXJ3 TBCD BTNL2 CDHR2 RFX3 TBC1D22A DAPK1 OR11H2 ACVR1 FOCAD VPS37B ZNG1A PAIP1 PCDH11Y DAP3 AMDHD1 COMMD10 LRRC69 SLC6A3 PGBD2 PRSS38 TNFSF13B KIF2A DGKB ACSL3 GOLGA3 GPCPD1 TCP11 GALNTL6 PDGFD CCDC117 CCDC191 NCOR2 DTX2 SPIDR EPPK1 GMEB2 SPMIP9 GPI MINPP1 ATG7 ZDHHC20 ADAMTS19 OTUD7A CFAP44 TMEM114 VCX2 FAM90A7 DLGAP1 TMEM132D RFX2 UNC5C MYLK PCLO ASTN2 MTUS2 RPSA2 CHST13 CACNA1C ENPP3 TGFBR3 CCDC33 IQCJ-SCHIP1 RUSC2 PDE1C RAC2 ARHGEF40 TBCE WDR70 ARHGEF10L INPP5A FBXL14 SLC22A12 TTC7B INSIG1 MVP ZSCAN2 RASGEF1C PLCL2 RNGTT MUC16 GPBP1 PTPRN2 XRN2 AKAP3 ZC3H7B KCNG2 FAM156A MYO10 EPSTI1 CASK DNAH12 SBF2 COL4A2 BPHL UVSSA NFATC2 DNTTIP2 TRIM48 COMMD9 MAGI3 MSR1 TUBA3C KCNJ6 HRNR CEP72 ATP10A MARCHF1 KLHL27 SLC45A1 SRPK2 GRIN3A NCF4 CIMIP6 P2RY2 PRIM2 AHNAK2 ABCB11 ITPRID1 HSD17B11 SIRAL1 EZR RYBP PDLIM3 SNX9 PRKCE OR2A1 LGALS9C TMEM178B CFAP46 TAOK3 FYB2 FHIT NSMCE2 ZC3H12C PITPNM1 SAGE1 C10orf67 TERT INSR PIGN SLC2A9 BRF1 KLRC3 UGT8 ZNF623 NABP1 MROH5 C4BPA FBXL5 FAM234A TRPC6 MAGEA4 RIPOR2 EPHA3 SLC22A24 CCDC171 ADAP1 NRG3 TSHZ2 CNOT10 TMEM168 UBR3 CATSPERB LHFPL6 GNAL AFF2 PRAMEF13 DNAH17 ROCK1 DCAF12 DNTTIP1 RIC3 ANO3 RBM6 ECRG4 PPP1R8 TENM4 MCM10 LRFN2 PIM3 SLC44A5 IFT81 WAS NCOA7 SMPDL3A CSMD3 CNST MCTP1 TECPR1 ITGA9 SUCLG2 ZFP14 PHACTR1 ARID3B HDAC4 C9orf85 ADARB2 SEC23A SART1 JAM3 MICALL2 FCMR IPCEF1 CLPTM1L ITGA1 C17orf67 MCTP2 PPP2R5A GPX6 NRCAM TAFA1 TFDP1 ZNF275 SVIL MAP3K13 UGT2A1 EP400 MLXIP CFI SEC62 CHCHD3 EFCAB6 MAP3K9 TCF7L1 HACD2 ODAD4 CABIN1 CACNA2D1 PCCA SMUG1 ACTRT2 SLIT3 KIF1A ENAH PLEKHA7 PCDH15 IFT52 MEGF6 EYA1 CDK5RAP2 TMC6 SLC2A5 DLEC1 SLC6A12 RPS6KA2 ETHE1 NPHP4 FAM186B APOLD1 GSTM1 DLGAP2 METRNL NPHS1 ALK COL18A1 MARK3 COL23A1 HIF3A GGTA1 OPTN SMN1 THSD7B ZDHHC2 ARHGEF10 ORC5 BAGE HIVEP3 PLAA P3H2 SCML4 NLRP9 PCCB ENAM ADGRL3 BCL2L13 SGMS1 COL22A1 KRT77 GALNT17 MYO5B CACNA1B NF1 VAV2 STK32A SCFD1 SLC10A7 DNAH10 SYK THBS2 NCAM2 SVOPL CCDC110 SYT17 RPS6KA6 CDH23 ICA1 NFIA PLCL1 MBTPS1 PDE1A IP6K1 PPP1R2 CABLES1 SEMA3A CCDC6 GPHN CIMAP3 CBFA2T3 BIRC7 PRKCI MYO16 KCNMA1 GPC5 RIMBP2 CUL4A CENPI AGMO KIF25 RANBP9 CFDP1 TEX29 KCNN3 KCNAB1 TLL2 ATAD2B KDM5B TMEM242 TSHR DSCAM C11orf24 PDE3B COPB2 PEX5 SLC39A11 PTPN13 EXOC4 ZNF716 AREG COG3 GALNT9 COPS7B ING5 CCDC136 WWOX TCERG1L TRAF6 TGM2 KCNK10 NRDC TG DTWD2 NXN STMP1 B4GALT1 MPPED1 DEFB131A SLC25A30 CLTCL1 FRMPD4 BANP RHEX FOXN3 ADGRE2 ARHGAP40 CIITA LMLN SCARA5 SLC37A1 RGPD3 PCGF6 ATG5 RUFY1 SDK1 FKBP5 TMEM202 FAT3 TOP1MT XIRP2 TXNDC16 MED27 ACSM3 LLPH TEX28 STRN3 UTRN DCLK2 NFATC1 UST MTA3 KLHL32 RBFOX3 CTNNA3 DENND2B SUN1 CTSO TRPS1 ST7 ARHGEF3 TBC1D16 DYNC2I2 ACSBG2 PKNOX1 OR8U8 ROCK2 OR11H4 SMARCC1 NUMB MRFAP1 AFDN TAFA5 ELL CELSR1 FMN2 SDCCAG8 PLD5 TRPM3 DNAJC25 CALN1 PAPPA2 BCO2 CYP4F3 CSGALNACT2 CCDC88C CSGALNACT1 ZNF385D DNM2 KLHDC2 TLCD3A LRP1B SGK3 CNTN4 RNASE1 ADGRE3 PSMD1 PALM2AKAP2 DDX46 PPP3CA MAGT1 ITPKB OVCH2 CNTNAP4 NUTM1 STAB2 TBC1D1 MACF1 LAMA2 SLC22A2 MUC19 RGS7 PDGFA MEGF11 ZNF99 DLG1 LPP TPO NFIB UIMC1 PGCKA1 COL20A1 DAZ4 MAML2 UNG ZNF560 TUBGCP2 SUCO PPP1R14C ULK1 CDA SHOX MEGF10 IL1RAPL2 GALNT13 MARK1 BLM TLCD5 ENTREP2 SLC38A9 CAMSAP1 ADAMTS12 APOA4 MBNL2 POU2F3 ECSCR HIPK2 AHRR DMD FLI1 OSBPL5 CHST9 EDIL3 ADARB1 MSH4 ABO SACK1F CDH7 GRIK4 ZMAT4 NEMF DOCK9 HS3ST2 VAT1L FAM135B TFPI DAZ1 GRAMD4 CDK14 USP47 TAF3 PRKG1 PITPNC1 UBXN8 MCF2L2 RPA1 SLCO3A1 SYNPR EED STPG4 MIPOL1 GRK5 OTOF ZFYVE28 SYNDIG1 DTD1 TMEM132B NCEH1 MYBL2 AXDND1 KCNB2 TIMM23 SHISA6 PIAS1 C1orf105 DISP3 RBCK1 PRKCA UBE4A COL19A1 PCDH11X PCSK6 MRTFA KLHDC4 SIRPB1 RNH1 CYP4F12 CD109 PSORS1C1 LRMDA TMEM192 SEPTIN9 COL5A2 PDLIM5 KIF5C USP12 FGF12 SLC15A5 DOCK5 ZNF735 KLHL23 TTC29 GALNS FGD3 MTNR1A UGT2A3 PRKAR1B MYO7A FRAS1 TMEM68 ANK2 CDC16 CCBE1 ASB5 CR1 TANC1 ARHGEF18 PAK2 BCL2 LRPAP1 INPP5D SSC4D SDK2 ADPRHL1 TOX2 OSBPL9 LRRC36 ARHGAP39 GZMA KDM4C CR1L HOOK3 ST18 CCDC73 ZBTB8A P2RY8 NTM PLEK2 DNAJC24 MYT1L BAAT NPSR1 ASIC2 COL4A3 GPR158 TNKS CMTR2 CARD11 GRHL1 PADI3 EIF4E CFAP90 RAB40B ABCA1 COQ8A FUT9 CLPTM1 CNTNAP2 SEMA5A DACH1 ACACB ANKRD33B MYO18B PIWIL1 CACNA1H SYN3 TRAPPC12 MAP3K15 EXD3 FHAD1 SENP7 CALY MSRB3 GAGE2C ACTG1 GABBR2 IL33R CTNND2 TCEA3 RFX7 ARHGAP19 PHF2 PPP2R2D IL17RA GRIN2A CYP27C1 SPECC1 RIN2 MAN1A2 MKNK2 ANO5 MACROD2 VHL SMAD3 ESYT2 ZNF425 DIP2C CARS2 MAPK3 CERS3 HORMAD1 LUZP4 SPOCK3 SHANK3 ASMT TAF4B MAEA MCM4 GRM4 SLC9A9 FREM1 ZNF516 RGN NDC80 CDH4 VMP1 CUX2 PAN3 SLC66A2 SLC35F3 ZNF565 VEZF1 AFF1 GALR1 CTNNB1 DEAF1 MCF2L LRRC38 STK32B ABCA7 PPP1R12A BTNL9 GUCY1A2 C13orf42 PHYHD1 POU6F2 USP3 PTPRT RTL4 SEL1L2 EIF3H ARID2 PSD3 BRIP1 HOMER2 MELTF TIAM1 MRPL21 VANGL1 CCL19 DOCK8 ZNF681 DEUP1 EML1 PXT1 NELL1 NALCN BSG PGM5 MAFK SLC17A5 TEX11 FBXO34 KDM4B CCDC77 PPP6R2 SLC25A24 TRPC7 TAF13 SLC25A31 ALDH9A1 CEP44 VGLL4 SNRNP35 CLEC17A CYP4F11 RAB3C TSGA10 GABRA5 ABLIM2 SULT4A1 LINGO2 PTCRA TPX2 RBMY1F RBPMS MYCT1 ABLIM1 PDE8B PRPSAP2 USP4 NRXN3 NCAPG2 CELF4 RRAS2 IKZF1 TSPAN9 PALLD DSC1 FNDC1 PCSK5 TPPP HACE1 WAPL RAD51B ABCB5 ACER1 SYNM PEBP4 RNF214 SPAG17 LBP NRDE2 METAP1D GRM7 RASSF3 DNAH5 RAB3B RSPH14 TKT DAB1 RERE SNRPN MYOM1 UCK2 KSR2 RHOJ WNK2 ASAP1 PTPRG DHRS4L2 CHL1 SCAMP1 KGD4 KLF13 COL4A1 COL5A1 LMNTD1 MGAT5B RYR1 PDZRN4 RBFOX1 GNPTAB SGSM3 AK5 COL9A3 SPTLC3 NSRP1 PRORP LRRC4C SBNO2 MARVELD2 PTPN9 GFPT2 PRDM15 MOCS1 TBCK CAPN8 PDSS1 ANLN KIAA1549L CCDC144A CDH12 HS2ST1 NAF1 UBE2E3 GMDS TXNRD2 SCAP PRKCZ TERB1 JPH2 HPCAL1 DACT2 AGPS PCP4 KIAA1958 DFFB HIC2 GARRE1 OR4K5 NT5C1A MYO5A IMPACT MICAL2 LRRC4B FBXO47 FBXO33 TRIM8 ANKRD36 FER AKT3 BCL11A ANKRD36B SRSF9 MED12L SLAIN1 ALKAL2 SLC16A10 ZNF521 PDE2A MUC22 OPRPN AK8 DOCK1 GDF3 MYEOV IRS2 FMR1NB UNC13C CNR2 DDX6 ROBO2 SPATA6 NBPF4 ZNF627 SRRM1 HEATR4 TTLL1 RFC5 CKAP2 EIPR1 HPSE2 PARD3 TRDN ADAMTSL3 TMPRSS6 SHC3 OR2G6 ADAMTS2 LEO1 ANKRD27 IGSF9B BCAT1 ARFGEF2 MGAT4C RNASEH1 CLEC6A SCPEP1 CPAP ABTB2 UGT2B28 AFAP1 ASAP2 MAPKAP1 TMEM170B RABGAP1L ATG10 SRP54 NDUFS6 AK9 FGFR2 GBP3 EML6 LRRC9 SNTG2 RPA2 ADCY8 DDR2 FRK CACNA2D3 DISC1 EMID1 KLK4 PTK2B THNSL2 NUTM2F CAMKMT SLC24A3 SLC1A7 RGPD8 CCDC148 ARMCX4 ABCC4 VWA8 BHMT FOXK2 RHBDL2 NOL4L DIPK2B NTSR1 TWIST2 WDR7 IFNAR1 ADGRL4 NINL NOS1AP ADAMTS17 PHF21B CASP8AP2 DHRSX MAP3K7CL SKA3 ADAM22 SREBF1 ZBTB34 ATP2B4 TRIML1 MLC1 SATB2 DEPDC5 PLPP1 SMOC2 ATP8A2 PDXK CASTOR2 CNN2 LARGE1 EEA1 IQSEC3 CCSER1 ATP9B LAMP3 DDX50 ADAMTS3 PCDH19 GALNT18 MUSK PDE10A FSIP1 TUBGCP3 SERINC2 SH3RF3 IL2RA SORCS2 GRIK2 ZNF543 EYS SMAD1 VCX3A CRTC3 ENOX1 TM4SF1 CAMK2B

Column: 12864_2020_7182_MOESM7_ESM.xlsx-indel_dup-OverlapGenes
Caption: with them. The complete nanotatoR-annotated output Excel files can be found in Supplementary Tables S**6**  Additional file 7: Supplementary Table S6. nanotatoR annotation of structural variants in the DLE-labeled sample NA12878 dataset. Content of the various tabs is detailed in the first tab (“LegendS6”) of the Excel book. SVs reported in the indel, inv., and trans tabs have undergone the default nanotatoR filtration (found in self molecules, passed chimeric score threshold). Columns in each sheet of the workbook are either a direct output of SVcaller or appended by nanotatoR, as indicated in column 3 of the table. In the all_PG_OV tab, the cells containing the query genes are highlighted in purple. Details about SVcaller columns are available at https://bionanogenomics.com/wp-content/uploads/2017/03/30041-SMAP-File-Format-Specification-Sheet.pdf
Genes (1602): KCNH7 KCNT2 ADAMTS18 OR11H4 FBXL14 SMC2 RPTOR PTPN9 DNTTIP2 CDHR2 RASGRF1 CSGALNACT2 OSBPL5 ZDHHC2 MCTP2 COL21A1 DLGAP4 MAGI1 ZNF490 ARHGAP15 PPP3CA KDM2A TMEM120B NXN SLC25A24 VPS16 SPANXB1 NFIB TOP6BL DHX57 GTPBP4 IGSF21 KCNH1 ATP11A SEL1L2 KGD4 LPGAT1 ADAMTS3 PDE3B ZNF516 ADIPOR2 FXYD5 NLGN4X FMN2 COMMD7 VWA2 LRRC4B ACSL3 BHMT DGKD SLC16A13 KIF24 SIPA1L2 ATP9B SORL1 ATP6V0A4 ARHGEF26 C17orf67 EPHA3 VAT1L ZNF91 SMPD4 GABBR2 DEFB107A PIAS4 PDGFD TVP23A FAIM2 PLA2G6 HYDIN ZDHHC20 PRDM6 GRID2IP CCL19 TOPAZ1 TBC1D22A CYP2D7 EML1 ITPR3 NPSR1 NDUFS6 TXNRD2 RGPD3 ANO2 ATAD3B MVB12B AFF2 GFRA2 CASP8AP2 EED SETBP1 SREBF1 ZNF521 CPB1 CREB5 ANKRD30A INPP5A SPIRE2 RAB3B MGAM CYP4F12 SEC63 OXR1 NCAPG2 SPI1 CDC27 FGF14 PPEF2 TMPRSS6 MTA3 ADCY8 PTPRR CDH23 GPR35 DCP1B DLG2 FAM167A KCNN3 FAM120B GNG4 MED12L PDLIM5 FBXO33 HS2ST1 KCNB2 CALN1 KCTD8 KCNIP4 TENM4 GALNT8 TGM2 UNKL CABIN1 WDR87 RGL3 CLSTN2 CSMD3 SUMO3 PHEX ENOX1 NYX GSPT1 LEUTX CDH13 CACNA1C TSLIG1 RBM6 ZNF793 TAOK3 MAP3K7CL RIMS1 MCF2L2 ATP2B2 EIPR1 HAUS2 KLHDC2 TARBP1 MINK1 CDC42SE2 UBA3 MCM4 MGAT5B SPOCK3 CACNG7 EIF2AK4 AKT3 TCP11 DCAF6 SATB2 PLAUR SNX29 CCDC171 HOMER2 CLEC4G ODAD4 CCDC136 MAPK4 ULK1 DENND1B SLC9A1 HTR2C SEL1L UIMC1 PRB1 GPR158 PAK2 ATRNL1 USH2A SART1 PCMTD1 PPIAL4A CATSPERB INSR POLK GNL3L SULT6B1 DYNC2I1 PROKR2 ACSS3 ANKMY1 RUSC2 STAM MYCT1 CCDC102B ZNF425 DOCK8 SGIP1 NRXN3 CAMK1D NCEH1 NEFM FHAD1 KREMEN1 CACNA1B NDST3 SAGE1 SAXO2 PDE11A SNRPF VIPR2 USP12 PSPC1 NUP93 RPS6KA6 L1TD1 TRIM8 BCL2L14 NT5C1A MCUB GLOD4 MYBL2 SLC12A8 CADM2 RFX7 COG3 CCDC33 CACNA2D3 PDPR ARFGEF2 TRDN MUC16 ADAM12 LINGO2 FLT4 TRMT10C UBE4A FUT9 STOML3 EIF2AK1 ATAD2B ZNF565 TMEM170B MPPED1 PRKACB NALCN PKD1L3 FKRP ANKRD36B ZNF385D MARCHF1 RAP1GAP2 IRAG2 APOA4 PLEKHG4B OPRPN SGCG ECRG4 SHISA9 PGR CELF2 HS3ST2 NLGN1 TET1 SMOC2 RHBDL2 PCDH9 MYLK LTBP1 GSTM1 CNST GABRA5 SESN1 KCP RUFY1 AARS2 PDZD2 PPP4R2 RFX3 SLC25A33 HRNR TMCO4 LIMS1 NXPH1 GLCCI1 ADAMTS9 TSPAN8 AUTS2 FBH1 WWOX OR5B3 SFI1 XKR6 TBC1D16 ADCY1 TSPAN9 ABI2 UGGT1 ATCAY IREB2 GALK2 FETUB SPECC1L FBXL4 PRKCA TTYH1 TSC22D1 RAF1 SLC37A3 MED7 TRPC6 API5 MERTK RNF144B NUBPL MYO18B STUM CFAP44 NPC1 XPR1 LPA SMUG1 SHTN1 OVCH2 UBE4B KCNIP1 NCAM2 INO80 TRIM54 PSMD1 TMEM132C FAM174A TBCD CIMAP3 CCDC6 LGR5 NLN GARIN1A ACTN2 PRKN SUPT3H BCAS3 ASTN2 EDIL3 EXOC6 SAMM50 SYN3 SLC8A1 NBN UGGT2 DLG1 GBE1 IL2RA TMEM268 CHN1 CNTN6 WDR59 CTNNA1 COL4A2 ASXL3 RIC1 CHRNA4 GABRG1 ADGRA1 POU2F1 SLC6A3 MRPS35 LAMA2 KIF3B ABLIM1 SHOC1 LRRC69 IGF1 SEMA3A RAP1A THBS2 SLC2A5 POLR3B VGLL4 BTRC ZFP41 FHIT PCNT DMRT1 RNF38 ARHGEF18 XRN1 TASP1 TECTA OGDHL EXOC2 OSBPL8 SLC19A1 THNSL2 PDLIM3 IQCB1 TSHZ2 GRTP1 ZNF681 HHAT TMEM41B HSD17B11 PLCB1 ITPR2 ADGRE2 SLC22A2 RIPOR2 ALG1L2 TNFSF13B SEMA5B PNMA5 ZNF415 CACNA2D2 SMYD3 SHISA5 MYO9A CWC25 CELSR1 OPHN1 RPH3AL TLL2 CKM FBXO47 GOLM1 DCDC2 FAM186B FSTL5 CCDC42 DDI2 VPS50 BCL2L1 TP73 ICA1 RBFOX3 SPAST SIRPB1 PEPD COMMD9 MIPOL1 DFFB TAFA5 OSBPL6 CBX1 MAPK3 CMYA5 TPCN1 CLOCK SLC39A11 LAP3 PCBP3 OTOG IGFL3 PLB1 ADAMTSL3 DDX10 ZNF737 DAP3 KDM6B ANGEL1 CMIP XXYLT1 WASHC1 TAF4 LRRC38 ZNF623 ZNF85 LDB2 LRCH1 AMDHD1 EVI5 FMO5 RPSA2 MAGT1 CLEC17A LRRC37A OTUD7A ACER1 LHFPL6 CCDC88C NEGR1 ARHGEF40 QTGAL ZNF383 ZSCAN22 DEAF1 OR8U8 VAV2 PTPRN2 GYPA IQSEC3 SNAP91 ZMAT4 CDH10 PTPRM ENAM PRPSAP2 RNF214 PIAS1 FAM234A GPC6 OR6C3 CELF5 FNDC3B ACTRT2 RGPD6 MGAT4C RIN2 RBPMS DENND3 GALM XRCC4 PTPRH GABRB3 LRMDA VWA8 PCDH15 EML5 MROH5 ABCB11 ARID1B LIG3 RANGAP1 OR11H2 ASB5 SUPV3L1 BANP VSIG1 DUSP16 ARFGEF1 WIPF2 EVA1C KCNMA1 MTSS1 SRSF9 CACHD1 TRPM4 ABO CNTN4 IL1RAPL2 RAB3C PDXK SLC9A9 MICAL2 CTSO ZFP2 FRAS1 CUL4A FER CNBD1 ARHGAP39 RASA3 SMARCC1 DMD ADGRD1 DNM2 BAIAP3 ABCC6 RTL4 CD109 DPP10 DCLK2 PPIP5K1 COL5A1 ADCY2 SLC30A9 ZNF674 TPH2 CAMKMT LSM11 APOLD1 PNPLA3 FGGY MTCH2 DYNLRB1 AP4E1 POLN GARRE1 MSR1 ZNF730 CSMD1 DENND2B SCN5A DISC1 UBXN8 SLC16A2 RNF213 DDX46 GBP3 CDIN1 CNOT1 MIER2 CASQ2 COL4A3 CAMTA1 WDR47 ROCK2 CALY EDEM2 AFF1 APOL5 SULF2 MED27 UTP4 FAM149A PRIM2 ZNF627 TSGA10 FOXN3 ANK3 SORBS2 ZDHHC14 GIP OBI1 CEP44 GDAP2 OCA2 ATP8A2 RAD51B PANK4 SGSM3 GALNT18 OTOF ABCG2 PCDH11X SLC22A23 MTMR8 DACH1 GPR119 SLC25A18 MCC EIF4EBP2 RYR1 ABR CARD11 GABRG3 LCLAT1 GASK1A LPP EP400 VAPB NKAIN2 FGD5 EIF2B3 TNR PCSK5 LRP5 ZNF138 SULT2B1 VWF ZNF804B RYR3 DDR2 TRAPPC12 GZMA TUBGCP3 GRHL3 BANK1 GRIN3A CHRM3 CHST9 C11orf58 VPS13C TPK1 PPP1R14C PTPRG DIP2C GRIK4 LHFPL2 UGT2B28 CRTC3 EPHB2 SPNS3 PYGL TRIML1 TM4SF1 PRKCB STAB2 MINPP1 PDE2A STK24 CCDC57 SKA3 RAD23B CHST13 PCMT1 WDSUB1 PARVB CTNNA3 RBPJ PTPRK CPNE4 CSTPP1 MGA PALLD ZNF605 GPA33 TOX4 CCR4 PLEKHA6 ATP10A GRM7 EEA1 STK10 UNC80 RRAS2 LARS1 TOP3A DEPDC1B BABAM2 ZNF791 ALKBH3 CFTR GNAL ANK2 SCAP COPS7B UBE2QL1 TMEM170A KLHL3 ROBO2 DISP3 EGFR CTDP1 PPP2R5A SOS1 TYW1B MKNK2 SP100 BORA PRSS38 LANCL1 CTCFL TBCE SYK GABRR1 BOD1L1 CLEC18A HEATR4 MYO7A NUTM2F ARHGAP40 OR2A1 FUT5 MAGEA4 MEGF11 SCARA5 LRBA IKBKB CYP4F11 BCAS1 HCN1 PLCXD3 FASTKD1 ZNF438 CLSTN1 PLSCR4 PLCL2 NPHS1 MACROD2 NIBAN1 P2RY2 GALR1 EPSTI1 RNF170 DNASE1 VCX3A TPPP ANKRD11 RPS6KA2 LRP2 LPIN2 COL19A1 SPINK14 CMTR2 HPSE2 RIMBP2 DYNC2I2 UBE3D GNPTAB PHF21B GPR137C CFDP1 MCCC2 AHRR ESYT2 MLC1 CCDC77 SLC6A12 TCF3 ASL TLL1 ZNF365 RFX2 SFRP2 IQGAP3 PCCA TUNAR TRA2B CKAP2 GJD4 CYLC1 RIN3 PSD3 SEMA3E MMP8 TMEM192 FGFR2 CIB2 ANTXR2 CLEC10A ABCA13 GRK5 NFATC1 LAMP3 MID2 CERS3 TMEM52B COL23A1 BRD3OS P3H2 OR56B1 DHRSX NMT2 ADAMTS17 NTF3 RNF145 RALYL GSTM4 EIF3H DUXA GNA15 LRRC9 CASP8 NPEPPS SCN1A USP4 OSBPL9 CD80 VPS37B ADPRHL1 AGAP1 CIMIP6 ROBO1 DCLK1 ZGRF1 MSRA LYNX1 SLC5A11 ZNF217 IRS2 CRLF3 IPCEF1 ADAMTS20 KLHL27 SYT9 PBX3 CACNB2 FOCAD VPS53 BTNL9 SBF2 RTN4IP1 SEC23A COMMD10 GCSH MUSK CTNNA2 RPIA PATL1 DMPK RAD54L2 AGBL4 NAALADL2 PDE8B AKR1C8 ERC1 FBXL13 SPEF2 CPEB1 SYNDIG1 SERINC2 CNTNAP2 CLASP2 SPATA7 SLC12A1 DAAM2 ZNF100 RIC3 BHLHE40 SHROOM3 PTPN4 KIF25 ST6GALNAC5 LDLRAD3 RAB1A L3MBTL4 DPF3 ATG10 NDUFB4 AKAP13 SLC1A2 MICALL2 INPP4B SIMC1 TMPRSS2 ST7 ZFYVE28 ODF2L SUSD5 PIK3CB MGMT JPH2 FHOD3 TSBP1 MRFAP1 ANKRD36 VAV3 MOCS1 COL28A1 VEZF1 SRPK2 RALGAPA2 PARL ALK HORMAD1 EHMT1 DCDC1 ARHGEF7 SSC4D TMC1 ZNF254 PLEKHA2 SMG1 ANKRD10 IQCJ-SCHIP1 SMN1 MAEA ITPRID1 INTS7 ARHGAP36 MYO1B LRRC7 ADAMTS2 PAIP1 BRI3BP SLAIN1 GLIS1 TG RMND5A GRM5 B4GALNT4 ING5 DDX50 ALDH9A1 ENTREP2 ERICH1 KHDC3L LGI1 PPP1R9A DMBT1 NOS3 ADAMTS12 SOX5 IFT52 COL26A1 SLC20A2 SYNE1 PKHD1 CR1 DEUP1 MAD1L1 ZNF728 ARHGAP20 FAM156A SORCS2 PASD1 DEPDC5 DNAH6 RSRC1 RRBP1 CIROZ LGALS9C SNRK SCUBE1 ABCB5 BCO1 KCNJ16 MYO16 TRAPPC9 QSOX2 ZFAT CUX2 CHLSN ZBTB8A CCNG2 USP43 ARID3B NUMB LRP8 EYS NSRP1 RBMS3 ANKAR PADI3 FIGN KDM5B MKRN2 GNG2 RASGEF1C FAM153A GRHL2 ZNF275 IFNAR1 ZNF57 PCCB RWDD2B TUBGCP2 SVOPL CNOT10 WDR70 SLC16A9 CLCN5 SDK2 FMNL2 RABGAP1L CCDC73 RETREG2 TMEM132D CYLC2 DSCAM GRAMD1B EXD3 TECPR1 CNTN5 RHEX RTN1 A2ML1 CNTNAP4 CCBE1 MYO3B ETHE1 LRFN5 UNC5C ST8SIA5 FCMR LEPR KIRREL3 TRAF6 RNF2 CALB2 UGT2B17 SYT2 STPG4 SBSPON VHL CATSPERD TAF4B GDF3 JAG2 PAPPA2 MBD3L3 ARMCX4 MEOX2 SLC25A30 HFM1 SPATA3 DNAH10 MUC4 SIPA1L3 SCAPER COL4A1 CLPTM1L ACSM3 ERI3 NCOR2 TDRD5 GRHL1 KIAA0825 GRM4 NCALD ZNF665 KCNG2 MAP3K9 ATF7IP SLC15A5 GLB1L3 PRDM15 COL6A5 PRAMEF13 AGMO CEP126 MACF1 CCDC40 VCX2 ADARB2 MXRA5 SYNM GGTA1 SRARP HTRA3 SNTG1 DNAH14 SPAG16 NUDT7 ATP2C2 CDH3 SLC22A12 SCPEP1 TCERG1L CTNND2 KIT CDH11 LHX9 KLHDC4 TLCD5 CLIC4 TCEA3 LMNTD1 FNDC1 TULP4 TEX11 KIF26A PNKD DLGAP2 PTH2R AGPS USP3 CIT DACT2 AFAP1 GMDS MYT1 ITGA6 TOP1MT DIPK2B HS3ST4 CDK14 TRPM3 DYM LRRC4C MCF2L FMR1NB UBP1 NLRP9 EPHX1 PHF2 KIF26B OSBPL10 SLC14A2 COL9A3 ASAP2 MYT1L CLCN4 TANC1 PHACTR1 COL18A1 KCNK10 SLC1A7 CHODL IFT81 CFAP46 TAX1BP1 SLC2A9 SMU1 NEMF MNAT1 SUMF1 DAB1 PCGF5 DDX51 PTPRT EXT1 ZNF543 LRP1B IFT43 KIAA1958 LMLN DGKB NRDE2 OR9Q1 ATP23 RBCK1 WNK2 UNCX ASIC2 GSTT1 RERE VANGL1 MAPK10 COL6A1 ZFHX4 RBM33 GK TMEM163 RYBP SYNE3 NCAN MUC2 CTSS ABCC4 ERBB4 RAC2 ZNF99 COL27A1 ARID2 WAS LRPAP1 DEFB131A SEMA4D DCC ZNG1F HGSNAT SNRNP35 ZFPM2 SLC4A4 ENPP3 ABCC2 CCDC66 MBNL2 TMEM132B PSORS1C1 ACVR1 GSG1L DNAH7 SLC10A7 SAMD9L ULK4 KLF7 DCAF1 STON2 MLPH ADAMTSL1 HIVEP3 FRMPD4 CERS6 KDM2B BAGE NUTM1 SLC7A11 DTD1 NRCAM CCN4 C2CD2 MYOM1 NCKAP5 PSME4 DRC11 DNAH5 NCF4 ANKRD12 ANKLE2 PRKCZ IGFBPL1 MICAL3 SEMA5A PRKG1 NBPF1 CLEC1A DOT1L H6PD HPCAL1 CLEC6A RPS6KB1 WAPL ASCC3 CDH8 ZNF30 ASB9 UST MFSD8 TSPAN33 AMPH ADGRL3 MRPL21 SLC16A7 SNTB2 THSD7B TPO PPP1R7 RIOK2 CELF4 CEP112 MRTFA UNC5D SCML4 IFI16 FAM135B TRMT5 SLC35F1 ZC3H7B EML6 SLC17A5 MAGI3 ZNF236 CENPI USP47 ALLC NOL4L UBE2E3 CHPT1 MCCC1 MISO1 DOCK5 RYR2 GRIN2A ATP10B SDK1 LGR6 PARD3B PIGN DYNC2H1 USO1 DPP6 CLEC19A HECW1 ACTG1 FBXO34 DACH2 OLFM1 ELL FAT3 CNNM2 PTPRD THSD4 MMP20 CSRNP1 CDH4 CT45A3 COL22A1 MYO3A FBXL5 ANO5 STK39 CD5 ADAMTS14 TYR NFIA AACS ASAP1 TGFBR3 SLC44A5 GTF2A2 MAPKAP1 TBX15 NCOA3 TSNARE1 TFDP2 C4BPA MIMS1 NLRP2 GPC5 FYB2 PGCKA1 CCR9 PALD1 ITGB6 IFT140 MAP3K13 ANKS1B METRNL DNAH12 TRPS1 FRK KLHL32 UGT8 PDE1C TMLHE AHI1 SGMS1 CD2AP DHRS4L2 PCGF6 MEF2C CCDC32 NPHP4 HACE1 PATJ NCBP3 KIAA1549L ITGA9 CC2D2A TNS1 CFAP276 GUCY1A2 DLGAP1 NTM GNGT1 ASMT C10orf67 PRDM16 ZFP14 SENP7 ENPP1 GALNT13 MUC19 SLC35F3 LHPP MARCHF11 TXNDC16 DOCK3 SREK1 NEK11 MIDEAS APOOL ARHGEF10L GMCL2 SHANK2 TOX2 SH2D1A PTK2B PDE10A ADGRV1 KCND2 MCTP1 LIMK2 ZDHHC11 SV2C KIR3DL2 GABRA2 SGK3 MTUS2 MARVELD2 MTTP MOXD1 PPP2R5C ANLN GRID2 MTNR1A PCSK6 EML4 KANK1 HIVEP1 HMGXB4 LRRC23 SLC4A10 SNX9 PIWIL1 SDCCAG8 CHL1 PANK1 PGBD5 TYW1 LUZP2 MARCHF2 CASTOR2 PLPP3 MARK1 DOCK1 DPYSL2 ASCC2 SLC22A24 ZC3HAV1 SPTLC3 AHNAK2 SUCO TRIO CCSER1 GLYATL2 SLC24A2 RGS7 ARHGAP42 CLTCL1 ARSB ZNF804A PLPP1 ARF4 XIRP2 ABI3BP F10 MECOM EZR C20orf96 ARL13A SNTG2 PLPP4 KCNJ6 HOOK1 KDM4C FOXK2 SLC24A3 CDH2 ACACB NWD2 ATG7 SLC45A1 PKNOX1 COQ8A NBPF3 MIEN1 B9D2 WDR7 FGF2 ARMH3 SPOCK1 ITGA11 ADAMTS6 INSIG1 DMXL1 TMEM117 DYSF HNRNPC SLA2 LHFPL3 TMEM168 GRIK2 GRIA3 XKR4 CYTIP AFF3 BPHL GPI ZNF716 SLC9B1 DLEC1 SEC62 CBFA2T3 TEX29 PHYHD1 SLIT3 OR14I1 TMC6 SESTD1 MAML2 ATG5 KALRN PER2 GPR157 SUCLG2 TMEM242 ARHGAP18 KLHL23 PXDN RGN PPP1R12A MAST4 OPTC PPP1R1C MYO5B IL33R MSRB3 GPKOW NRDC CDH7 NTSR1 FRYL TMEM178B TSPAN11 HPSE EFCAB6 RSPO2 F13B KLHL1 ADARB1 NEDD4L CAMK2B L3MBTL1 GALNT17 CEP85L DGCR2 MAMLD1 SACK1F SCAMP1 CALCRL UBE2G1 MEGF6 BIRC7 COL4A6 GALNTL6 SPIRE1 CNR2 IP6K1 BCL2 GCC1 LBP NDST4 ZBTB34 WDPCP TNKS LRRC36 MYLK4 PXDNL ZNF676 ERC2 SEPTIN9 LEO1 AGL PNPLA7 ADAM22 EPHA8 NDC80 TUBGCP5 TRIM16 SCARB1
